Paper: PMC11174093
Source: Rummagene, which extracts columns of genes from supplementary tables. Genes are given as human symbols even where the study used another organism, and not in the table's order.

Column: iovs-65-6-17_s001.pdf-7-CRABP_2
Genes (7): DDIT4L, ERICH5, ID2, ID3, ISYNA1, PGM5, TOX

Column: iovs-65-6-17_s001.pdf-7-MYO7A
Genes (6): FIBIN, HR, MME, PAX6, RBP1, SMPD3

Column: iovs-65-6-17_s001.pdf-7-SPNS2
Genes (5): ATP8A1, CGNL1, CHI3L1, PODNL1, PTGDS

Column: iovs-65-6-17_s001.pdf-7-ANGPT_L7
Genes (5): DDIT4, GULP1, KANK2, PKP1, STON2

Column: iovs-65-6-17_s001.pdf-7-RARRE_S2
Genes (5): ARL4A, ITGB4, OTX2, PYGM, RASSF8

Column: iovs-65-6-17_s001.pdf-7-SLC7A8
Genes (7): CLIC6, CSDC2, DVL2, FOXQ1, MITF, PLXNB2, SAMD11

Column: iovs-65-6-17_s001.pdf-7-BMF
Genes (8): ACKR3, ADGRG1, COL8A2, CXADR, CYP27A1, MEIS2, PCDH7, RPL7L1

Column: iovs-65-6-17_s001.pdf-7-PPL
Genes (7): CLIC3, PDZRN3, S100A6, SEMA3B, TIMP3, TPRN, UPK3B

Column: iovs-65-6-17_s001.pdf-7-PCDH10
Genes (8): DACH1, DIO2, FBXO32, ITPKB, MDK, MXRA5, SMAD6, SRI

Column: iovs-65-6-17_s001.pdf-7-RPRM
Genes (7): CRB2, ENPP2, GJA1, SLC38A3, SYTL5, TRPM3, TSPOAP1
